Paper: PMC11903472
Gene lists read by software from the paper's tables and supplementary files (Rummagene). Names were converted to human gene symbols, whatever the organism studied; row order is not kept.

Column: Table1.docx-3-pg_ml
Genes (11): C3 C4A CFB CFH MMP2 MMP3 MMP7 MMP9 TFF2 TIMP1 TIMP3
